Paper: PMC8861499
Gene lists read by software from the paper's tables and supplementary files (Rummagene). Names were converted to human gene symbols, whatever the organism studied; row order is not kept.

Column: Table7.XLSX-Sheet1-Gene_ID; Table7.XLSX-Sheet1-Gene_name
Caption: Click here for additional data file
Genes (9): AKAP4 CRISP2 GAPDHS OAZ3 ODF1 PRM1 PRM2 TCP11 TNP1
